Gene lists read by software from the paper's tables and supplementary files (Rummagene). Names were converted to human gene symbols, whatever the organism studied; row order is not kept.

Genes (146): RAB43, SQLE, ARF4, MAGEA4, CFL1, RAB8B, BAG2, UBE2G2, PNPLA3, APOOL, ABHD5, HSD17B7, YKT6, LDAF1, DSP, RHOG, ALDOA, TMT1B, RHOA, SNAP29, LYZ, CYB5R3, AUP1, GPAT4, WIPI2, MLX, ACACA, CDC42, TBC1D5, FAM114A1, RAB5B, PITPNB, PRR11, RAB5A, KIF16B, RAB2A, RAB1A, ANXA7, PRKDC, LDHA, ATG2A, ZFYVE1, MICAL2, ACSL4, TXN, LASP1, HSD17B11, RAB10, NUS1, RAB21, AIFM2, USP33, CSTB, TMT1A, TUBB, RAB15, NDN, VCP, AAAS, RDH11, GAPDH, ARL8A, ZC3HAV1, MAPK1IP1L, PNPLA2, ACTG1, RAB8A, SCCPDH, SRI, PRDX1, NBAS, RAB14, SPART, YWHAQ, VAT1, TMEM263, RAB18, H1-10, RAB33B, NRAS, OPA1, PLIN3, HSDL1, DHDDS, CALM1, RAB13, ZW10, HSPA8, RAB7A, RAP1B, FAM177A1, SPRR3, SELENOK, RAB3GAP1, RAB32, RPL23A, C18orf32, ARL1, IL32, ANXA2, NDE1, LPCAT1, FAF2, RALA, BAX, RAB1B, RAB11B, UBXN4, BAG5, TAGLN2, YWHAZ, SFN, RAB5C, TUBA1C, CASP14, ACSL3, RAB3B, RAB27A, NSDHL, H2AC14, UQCRQ, CAV1, VPS13C, NDUFB6, RAB6A, JUP, CRACR2A, ANXA1, VIM, RAB2B, RAB12, HSP90AB1, ELMOD2, UBA52, RAB34, LSS, PEX13, DHRS1, FAR1, CLPTM1L, PKMYT1, PLIN2, SLC25A5, ARFGAP1, ARF5, COPS3
Column: mmc6.docx-0-Gene

Paper: PMC13755470
